Paper: PMC7683804
Source: Rummagene, which extracts columns of genes from supplementary tables. Genes are given as human symbols even where the study used another organism, and not in the table's order.

Column: fimmu-11-565470.nxml--Site
Caption: Gram negative bacteria that appear to favor the induction of Th17 cells (23) ( **Table 1**)  Microbes driving the production of IL-17 cytokines in inflammation and cancerIntestineIL-17CIL-17BIL-17FIL-17DLungsIL-17BIL-17FIL-17AIL-17C
Genes (5): IL17A IL17B IL17C IL17F IL17D
